Paper: PMC5120312
Gene lists read by software from the paper's tables and supplementary files (Rummagene). Names were converted to human gene symbols, whatever the organism studied; row order is not kept.

Column: srep36904.nxml--Symbol
Caption: four targeted genes with two or more connections to other parts of the network (**Table 4**)  Lists of identified drugs targeting upregulated mRNAs with fold change and network degree both greater than twoSYKCXCL12PTPN6S100A4TGFB1
Genes (5): PTPN6, CXCL12, TGFB1, SYK, S100A4
